Paper: PMC6853298
Source: Rummagene, which extracts columns of genes from supplementary tables. Genes are given as human symbols even where the study used another organism, and not in the table's order.

Column: pone.0224435.s010.xlsx-Corings-Caprolace_coring_descriptions; pone.0224435.s010.xlsx-GPS_data-GPS_locations_LL_WGS84
Caption: northern island, the subsoil everywhere consisted of well sorted dune to beach ridge sand (**S10 Appendix**)  The descriptions of the corings.(XLSX)  Click here for additional data file
Genes (13): SUPT20H, C7, C9, C3, TBL1XR1, C12orf57, C2, NUCLEOLIN, C5, C6, C4A, PLAC8, BBS9
